Gene lists read by software from the paper's tables and supplementary files (Rummagene). Names were converted to human gene symbols, whatever the organism studied; row order is not kept.

Genes (6): RSAD2 CD274 RIGI IFIH1 CXCL11 CXCL10
Column: cmar-14-2871.nxml--Genes
Caption: as suggested, STAT1 is likely to be a transcription factor of these hub genes. (**Table 2**)  ChIP-X Enrichment Analysis ResultsBATF2STAT1RELBETV7SP110SP140

Genes (6): SP140 BATF2 RELB STAT1 ETV7 SP110
Column: cmar-14-2871.nxml--TF
Caption: as suggested, STAT1 is likely to be a transcription factor of these hub genes. (**Table 2**)  ChIP-X Enrichment Analysis ResultsBATF2STAT1RELBETV7SP110SP140

Paper: PMC9512540
